Paper: PMC3932792
Gene lists read by software from the paper's tables and supplementary files (Rummagene). Names were converted to human gene symbols, whatever the organism studied; row order is not kept.

Column: 1758-5996-6-23.nxml--Gene
Caption: The descriptive statistics regarding the tested SNPs are described in Table **3**  List of SNPs selected in the present studyMAF(N)CDKAL1CDKN2A/BHHEXIGF2BP2IL6KCNJ11KCNQ1MTNR1BPPARGSLC30A8TCF7L2ADCY5ACENOS1APADRB1ADRB2NOS3LDLRGNPDA2MTCH2NPC1PTERSH2B1FTOADRB3GABRA2NPYTMEM18APOECYP2C8CYP2C9CYP2D6CYP2C19TPMT
Genes (33): KCNQ1 ACE CYP2C9 ADRB3 FTO NPC1 MTCH2 PTER ADRB2 CYP2D6 NPY CYP2C19 KCNJ11 NOS3 APOE NOS1AP GABRA2 LDLR IL6 CDKAL1 HHEX SLC30A8 TPMT SH2B1 ADRB1 IGF2BP2 CYP2C8 TMEM18 GNPDA2 MTNR1B ADCY5 PPARG TCF7L2

Column: 1758-5996-6-23-S1.docx-0-GENE
Caption: functionally relevant variation, reported in the OMIM database. Consequently, we have genotyped 37 SNPs: **1**  Additional file 1Genotyping Conditions. Table S1. Primers sequences used in iPlex Gold reaction, Sequenom plataform. Table S2. Primers and restriction enzymes used in the RFLPs procedures  Click here for file
Genes (13): CDKAL1 KCNJ11 HHEX FTO ADCY5 GNPDA2 GABRA2 APOE CYP2C19 IL6 ADRB3 IGF2BP2 ADRB2

Column: 1758-5996-6-23-S1.docx-1-GENE
Genes (15): KCNQ1 PPARG NOS3 SLC30A8 NPY LDLR MTCH2 NPC1 MTNR1B PTER SH2B1 NOS1AP TCF7L2 TPMT TMEM18

Column: 1758-5996-6-23-S1.docx-2-Gene
Genes (7): CYP2C8 CYP2D6 ADRB2 ACE CYP2C9 NOS3 ADRB1
